Paper: PMC5560860
Gene lists read by software from the paper's tables and supplementary files (Rummagene). Names were converted to human gene symbols, whatever the organism studied; row order is not kept.

Column: elife-28131-supp1.xlsx-primary_antibodies-Antigen
Caption: Sources of materials and DNA sequences are shown in **supplementary files 1**  Reagents and resources used in this studyDOI: http://dx.doi.org/10.7554/eLife.28131.023
Genes (11): CLASP2 AURKB CEP55 AURKA NANOG SOX2 HAUS8 NEDD1 POU5F1 CDX2 SPICE1
